Paper: PMC13729404
Source: Rummagene, which extracts columns of genes from supplementary tables. Genes are given as human symbols even where the study used another organism, and not in the table's order.

Column: v1.xml-Table_4-Item
Genes (10): C4A, PLAC8, C9, BBS9, C2, C7, C6, C5, C3, SUPT20H
